Source: Rummagene, which extracts columns of genes from supplementary tables. Genes are given as human symbols even where the study used another organism, and not in the table's order.

Genes (20): AK4, ENPP4, EIF2AK2, OTUD5, CD2BP2, GFPT1, POLR3K, GNG11, PER3, TIGAR, SEC61A1, GRAMD1C, MRPS31, SOCS1, EIF6, UBE2E3, ADGRE3, ABHD4, SLA, CDC42
Column: EVA-17-e13748.nxml-TABLE_1-Gene

Genes (16): POLR3B, PGAP6, SLC16A5, ITGB3BP, SIGMAR1, SCFD1, ENPP4, DIAPH1, SMCR8, CAVIN2, MED4, OTUD5, ILRUN, TLR4, CACTIN, KAT2A
Column: EVA-17-e13748.nxml-TABLE_2-Gene

Paper: PMC11413065
